Paper: PMC13573676
Source: Rummagene, which extracts columns of genes from supplementary tables. Genes are given as human symbols even where the study used another organism, and not in the table's order.

Column: mmc2.xlsx-TableS1-Unnamed_3
Genes (16): CCL11 CCL2 CCL3 CCL4 CCL5 CXCL10 CXCL8 IFNG IL10 IL13 IL17A IL1B IL4 IL7 IL9 TNF

Column: mmc4.xlsx-TableS3-Table_S3_-_Serum_multiplex_linear_mixed-effects_model_LMM_detailed_output
Genes (14): CCL11 CCL2 CCL3 CCL4 CCL5 CXCL10 CXCL8 IL10 IL13 IL17A IL4 IL7 IL9 TNF

Column: mmc6.xlsx-TableS5-Table_S5_-_Protein_coding_differentially_expressed_DEGs_between_uninflamed_lamina_propria_R_vs_NR; mmc6.xlsx-TableS5-Unnamed_1
Genes (102): ABCC3 ACTN1 ADTRP AGFG2 AHCYL2 AIG1 ALPI ARL14 ATAD3A BICDL2 C11orf98 C12orf75 C19orf33 C3orf52 CA7 CCDC34 CDA CDH1 CDK5 CEACAM5 CEACAM7 CERS6 CGN CIDEC CKS2 CLCA4 DGKI DHCR24 ENTPD5 EPCAM EPS8L2 FAM81A FGD5 FZD8 GCOM1 GLRA2 H3C12 H3C7 HHLA2 HMGN4 HNF4G HOOK1 HRCT1 IFT43 IRF6 ITPKA KCNN4 KIF20A KRT19 MACIR MAL2 MEP1B MGAM2 MIA2 MTCH2 MYH14 MYO1D NDUFB3 NFXL1 NOS1AP PADI2 PAPSS2 PCGF1 POC1B-GALNT4 POLR1H POLR2J PPP1R14C PRR15 PTPRF RASSF7 RETSAT RHPN2 RUMY2 S100A10 SDHC SELENOF SERF2 SERINC2 SLC25A5 SLC39A14 SLC41A2 SLC44A4 SLC5A1 SNRNP48 SOWAHB SQOR SSB STON1 SUCLG2 TBL3 TJP3 TMEM82 TSPAN1 TSPAN13 TUBAL3 UGT1A5 UGT1A9 UQCR10 VWA3B WDFY1 ZNF624 ZSCAN12

Column: mmc7.xlsx-TableS6-Table_S6_-_DEGs_between_uninflamed_colonic_IgA_plasma_cells_in_R_vs_NR_from_the_Taurus_data; mmc7.xlsx-TableS6-Unnamed_1
Genes (8): ARF5 CRIP1 DST HLA-DRB1 LDHA MIF ORC6 RPF2
